Paper: PMC11043450
Gene lists read by software from the paper's tables and supplementary files (Rummagene). Names were converted to human gene symbols, whatever the organism studied; row order is not kept.

Column: 41598_2024_59990_MOESM1_ESM.docx-6-Gene_name
Genes (44): ACAN, ACCS, ACTN1, ACTN4, AHR, ARL10, BIRC5, CCDC191, CD274, CNGA2, CSPG4, CYP1A2, EIF4E3, EPB41L1, ETF1, FRRS1, FUBP3, GPHRA, HOXC9, HPRT1, IFNLR1, MRC1, MYOF, NIPSNAP2, PDCD2, PLPP3, POLL, PROX1, RCSD1, SDSL, SHPK, SIM2, SRM, TBCE, TMEM171, TMPO, TNFSF15, TPM2, TRAPPC2L, TSPAN1, UTS2B, VPREB3, ZCCHC8, ZFAND6
